Paper: PMC12528206
Gene lists read by software from the paper's tables and supplementary files (Rummagene). Names were converted to human gene symbols, whatever the organism studied; row order is not kept.

Column: 11259_2025_Article_10926.nxml-Table_2-Gene
Genes (9): AHSG, FBXW7, GAPDH, INSR, MAPK14, MAPK8, MAPK9, TLR4, TNF
